Source: Rummagene, which extracts columns of genes from supplementary tables. Genes are given as human symbols even where the study used another organism, and not in the table's order.

Genes (11): ASIC1, BACE1, BCL2, CDC42, CDK5R1, GBA1, HMGB2, LRRK2, PTEN, SIGMAR1, UBE2A
Column: cells-08-01193.nxml--Competitor_mRNA
Caption: a brief review of ceRNETs with neuroinflammatory roles that have been investigated in NDDs (**Table 1**)  Neuroinflammatory-related ceRNA networks (ceRNETs) reported in NDDs. For each ceRNET, the competing member (circRNA, lncRNA, or pseudogene), competitor, and shared miRNA are indicatedUBE2ABACE1BCL2HMGB2ASIC1SIGMAR1CDC42PTENCDK5R1LRRK2Proinflammatory cytokinesAKT2/NF-κB axisGBA

Paper: PMC6829202
